Gene lists read by software from the paper's tables and supplementary files (Rummagene). Names were converted to human gene symbols, whatever the organism studied; row order is not kept.

Genes (5): BRD9, BRD7, ATAD2, BRPF1, BRPF3
Column: v1.xml-Table_1-Protein

Paper: PMC5683942
